Paper: PMC4839280
Gene lists read by software from the paper's tables and supplementary files (Rummagene). Names were converted to human gene symbols, whatever the organism studied; row order is not kept.

Column: v1.xml-Table_1-Gene
Genes (10): EFEMP2 ACTA2 MYLK FLNA MFAP5 MYH11 FBN1 PRKG1 ELN EMILIN1
